Paper: PMC7749177
Gene lists read by software from the paper's tables and supplementary files (Rummagene). Names were converted to human gene symbols, whatever the organism studied; row order is not kept.

Column: 41467_2020_20086_MOESM4_ESM.xlsx-Data_S2-Unnamed_14
Caption: Supplementary Data
Genes (140): CMIP, HAPLN4, CHST8, MOSPD2, MYO1B, DLG4, GALNT2, TP53BP1, BABAM2, ZPR1, LIPC, ALMS1, GCKR, SAMD4B, TMPRSS11E, USP9X, APOE, STAG1, ITSN2, SOCS4, CHFR, ELMO1, FGFRL1, MAU2, ZDHHC18, TXNDC16, BICC1, LINGO1, CFI, AKNA, IL6R, ABCG8, ABCA1, MLXIPL, DDB2, KGD4, IFITM5, RGS6, HNF1A, MYRF, ZNF800, PCSK9, PCIF1, SDF2L1, PNPLA3, MBOAT7, LPL, ZNF329, DENND2B, OMA1, ADH4, RBFOX3, JAZF1, ZNF827, PIK3R6, CELSR2, ADAMTS17, ARHGEF12, TIMD4, MACROD1, DNAH11, GPT, SCAPER, ANGPTL4, EVI5L, MAF, TRAPPC6A, NEK1, ASTN1, LEPR, SMCHD1, ABO, SERPINA1, DHDDS, MYOF, ERLIN1, TRPS1, GPAM, FADS2, INSIG2, CRP, USP1, EPB41L4B, FUT2, LTBP1, DOCK7, ASGR1, SCARB1, RSPO3, GPLD1, TM4SF4, USP38, CCDC88B, CNTNAP4, MAP3K4, CDC42BPA, ARHGAP35, FTO, DHX38, ALPL, ABCA6, ZNF335, MICAL3, APOB, CD300LG, CETP, MRC1, B4GALNT3, GGT1, EXOC3L4, DAGLB, SLC39A4, HNF4A, YKT6, SLC39A8, ZFAND3, CLEC17A, ST3GAL4, KDF1, NXPE1, ARID1A, DLG2, MAGI2, NPC1L1, TGDS, SLC24A2, NCAN, JMJD1C, COBLL1, INAVA, CBL, KCTD3, NBPF12, COLEC10, LIPG, WASF3, HMGCR, LPA, FCGR3B, ROBO1

Column: 41467_2020_20086_MOESM4_ESM.xlsx-Data_S3-Unnamed_16
Caption: Supplementary Data
Genes (60): DAB1, ABO, LPA, ABCA1, ALPL, TEKTL1, CETP, HNF1A, ARHGAP39, BUD13, GFOD2, EXOC3L4, DOCK6, ABCA6, GPLD1, LPL, DYNC2LI1, MAU2, SCARB1, GPT, APOB, LEPR, USP24, GGT1, TMEM236, MRC1, DNM2, NTN1, SMARCA4, LIPC, PLPPR2, TRIB1, RAP1GAP, IL6R, SUGP1, APOE, LDLR, APOA5, ZNF529, CRP, SLC22A1, CYP7A1, APOC4, ABCG8, PITPNM3, SKIC2, MRS2, NBPF3, APOC3, TRAPPC6A, PCSK9, EPHB2, TM6SF2, GCKR, CPSF1, NFKBIB, ASGR1, EIF4G3, DCDC2, IGSF21

Column: 41467_2020_20086_MOESM4_ESM.xlsx-Data_S4-Unnamed_14
Caption: Supplementary Data
Genes (171): A1CF, B4GALT1, ADH4, TRAPPC6A, SCARB1, SAMD4B, HPR, ARID1A, CDC42BPA, FUT1, COBLL1, CYFIP2, BAZ1B, PHLDB1, COG5, ST3GAL4, GALNT2, CNNM1, PRR36, UGT2B7, SPTY2D1, ABCB11, HNF1A, GGT1, ARHGAP35, MAGI2, TTC39B, SUMO2, ASGR1, APOE, ACVR1C, NPC1L1, TNFRSF11A, CUX2, MLIP, PNPLA3, SERPINA1, HAPLN4, UBE3B, DYNC1LI1, DENND2B, LIPC, CPS1, RPS11, ABO, DDB2, LTBP1, ERLIN1, SOCS4, TXNDC16, KDM1A, RGS12, HNF1B, PIK3AP1, GPT, LINGO1, CMIP, ACTG1, CRP, EPB41L4B, MACROD1, MAF, HNF4A, TRPS1, CLEC17A, LPA, TMC4, B4GALNT3, DOCK7, IL6R, BABAM2, CNTNAP4, HGFAC, DNAH11, EVI5, AACS, ANGPTL4, ABCG8, NCOA2, APOA5, JAZF1, SLC39A8, AHNAK, CELSR2, GOT2, CARHSP1, IFITM5, AKNA, ABCB4, SLC2A2, TMPRSS11E, KDF1, CSF1, LMTK2, KPNB1, DAGLB, MICAL3, LPL, ABCA6, EXOC6, BUD13, ALMS1, ABCA1, RGL1, SNX17, ROBO1, FADS2, KLF10, PGS1, PCSK9, KRT8, COLEC10, MLXIPL, CAMKK1, GPR180, EFHD1, CBL, PTTG1IP, APOB, ITSN2, PKN3, CD276, EXPH5, VTN, ASCC3, DHDDS, TRIM5, TBL2, SYNJ2, TM4SF4, FRMD4A, DMTN, CFI, FSIP1, ZFPM1, HMGCR, DLG5, GPLD1, EFNA1, DOCK6, LIPG, JMJD1C, UBE2L3, RGS6, BPTF, CD300LG, PANX1, MOSPD2, ZFAND3, FADS1, ANGPTL8, MYO1B, HBB, MTARC1, GCKR, ITGA1, OIT3, MRC1, ALPL, MET, SHROOM3, ACAD10, GPAM, ATP13A1, ZNF800, RSPO3, ZNF827, MACO1, PPARG, GSDMB, TM6SF2

Column: 41467_2020_20086_MOESM4_ESM.xlsx-Data_S5-Unnamed_12
Caption: Supplementary Data
Genes (7): TNK1, S1PR2, GPT, ZNF529, APOB, LDLR, LIPC

Column: 41467_2020_20086_MOESM4_ESM.xlsx-Data_S7-Unnamed_2
Caption: Supplementary Data
Genes (465): SRPRA, CCDC9B, ARSG, PJA2, LRP8, CENPH, MARCHF3, ZNF48, GPCPD1, MAT1A, SLC25A48, PRAG1, DDX18, CDKN1A, RHOBTB1, TRIQK, TIMP1, EML4, ACSM1, SLC30A10, GPT, ELK3, PDLIM7, CYB5D1, TSPAN4, EPHX2, AGXT, DERL1, UGT1A4, KLF6, C1R, WDR1, TCIM, TM4SF1, TMEFF1, UGT1A1, KMT5C, RGN, EHBP1L1, GMDS, FKBP10, BCL2L11, SH2D5, NSMF, PTPN14, PPP2R2C, C9, ACSM2A, HMOX1, FAM3B, PMP22, SUSD1, AHR, CRIP3, TEF, DNAJC3, CEP170, RAD54L2, CLDN6, LRP10, PCSK7, FHL3, CPEB4, SPOCK2, DNMT3B, RFK, ZFP36, LGALS3, PTPMT1, POGK, RAB7A, TRNP1, C12orf75, PFKP, PBXIP1, ASB9, RABGGTB, ABAT, S100A11, CNDP2, MTRF1L, MEX3D, HSD17B2, RBP5, TMEM91, NPNT, KMT5A, STAG2, GOT1, ARSI, SMOX, C12orf57, RHEX, ISOC1, PLCD3, SLC7A11, APOA5, PALM, NEK3, LBX2, AXL, DUSP5, GOPC, ALDH8A1, PTPRN2, RBPJ, TRPV2, KRT8, LDLR, MTARC2, AQP3, TFPI, WIPI1, TAGLN, KLHL13, JUNB, LRCH1, ACSM2B, CHPF, SORBS2, CROT, TRUB2, MT2A, SEMA4B, FIGNL1, RTCB, ISCA1, ZMPSTE24, SLC2A3, L1CAM, S100A10, RHBDF2, RTN4RL1, SERPINE1, FSIP1, SMAP1, PLEKHG2, C1S, LSM3, ONECUT1, SPRY1, SMLR1, GRWD1, CREB3L3, PKDCC, SCRN1, ANKRD1, RHOB, KLF5, TMC6, KATNAL1, KRT19, SPCS3, SLC6A4, DGKK, MBTPS1, BANF1, SSC4D, MAOB, LCN15, INPP1, KRT18, B3GAT2, EPHA2, TBX4, HPX, JAG1, SERPINE2, PLXNA2, ELOA, CLDN1, MMP11, ASS1, F2RL1, C1D, GRK5, STX12, BOD1, CCDC170, SPRY4, SOCS7, MCRS1, CYRIB, TRIM65, ARL1, ESYT2, APOC3, GAS2L1, UGT1A5, GATA6, HS2ST1, MAST4, CYP4F12, HOGA1, ARFGEF3, CMTM3, ABCA5, STAR, VAV3, COLGALT2, PDCD6, WWTR1, MCL1, NFIX, SRARP, CCNC, FAM168B, SFN, ARL8A, CIRBP, SPTLC2, CDC50A, KDELR3, TRIB1, PIPOX, GSTA1, TUBB2A, CLUL1, TNFRSF12A, MET, TUBB3, TNS4, SYN1, RASGRF2, FILIP1L, KLF15, AKIRIN1, TTL, LYZ, E2F2, MTAP, BMF, TJP3, ADM, TMT1A, HEPACAM, IFITM3, PHLDA1, GDPD5, SLC1A2, H3-3A, ATP9A, TMC7, VASP, BCAN, SLC16A6, NFKBIZ, NRBF2, SERPINA6, FBXL12, ACSS1, FOXO1, FSTL3, THRB, RBP1, ESAM, ASB2, CCND3, CABLES2, MAB21L4, DDX3Y, ACSL3, LIF, OSBP2, KRT23, CCN2, HAMP, MAP2K6, SLC2A14, ABTB3, FARP2, PLXND1, LRRC8A, UGT1A3, TUBB2B, WSB1, C1orf115, SH3BGRL3, SLC22A7, VAMP7, AKAP12, SPG21, SH3RF1, MATN3, MAP2K4, PDIA4, TEP1, RINL, UBASH3B, CEMIP2, ORAI2, ACVR1, MPP3, SAT1, ADGRL2, DUSP6, MT1E, LIPC, MAPKAP1, SLC38A3, SLC25A30, INHBC, TMSB10, MTCL1, MCFD2, PARVA, AASS, CRY1, TESC, BCCIP, GOLT1A, CALU, SLCO2B1, AFAP1, MICAL1, PDGFRB, CXCL8, PER1, IL22RA1, GAB2, SCARF2, HP, ST3GAL1, NOS3, AMOT, MLXIPL, PCMTD1, CD24, SAMTOR, SOX4, DDC, CGN, SLC2A4, GRK2, LGALS1, MAP1B, CLDN19, DGAT1, GDNF, EGR1, MPZL2, CNOT7, SEPTIN10, NRAS, PPP1R18, PXDC1, UPP1, UGT1A9, GSTA2, DEPDC7, SH3TC1, THBS1, CCN1, CLIC1, MYADM, TMEM186, TOMM20, IER3, PDZK1, NRP1, SQOR, GPRC5C, NGRN, DPP4, UGT1A7, SERPINC1, LSMEM2, ITPR3, ACSF2, EPB41L1, QSOX1, EIF3B, CDS1, CEACAM1, MAMSTR, RHBG, DYNLT3, MTARC1, ZNF529, KLF10, NT5E, CYP24A1, IFITM2, IGFBP4, PLK3, SLC29A4, ODAM, S100A6, IGFBP1, TMEM64, ETS2, CLMN, DAB2, C8B, SRGAP1, ITGA2, CWC15, PIP4K2A, UGT1A6, MTTP, RSL24D1, DDX10, ZP3, SLC36A1, RCHY1, BRI3BP, CYP4F3, RAB3B, TRABD2A, SLC43A2, FOSL1, REPS1, ERRFI1, PRR11, OTUB2, SERTAD1, AP1S3, TXNL4B, ATG9B, MED21, ITPRIP, LGALS2, AREG, TMEM65, UGT1A8, SFXN3, AKR1D1, ANXA3, SLC2A1, IL18, PTPN1, GBA1, SGK1, AHRR, CCL20, IFRD2, C6orf120, MXRA7, BBOF1, URI1, FBLIM1, RRS1, DIO1, CDC42EP4, MAPT, SERPINA4, CDKN2B, ADGRG6, SLC13A5, RASD1, P3H4, CEMIP, GDF15, UGT1A10, ALDH6A1, ITPRID2, KCTD9, FAM32A, ETNK2, CAVIN2, SBNO1, HK2, NES, PLIN2, FHL2

Column: 41467_2020_20086_MOESM4_ESM.xlsx-Data_S12-Unnamed_11
Caption: Supplementary Data
Genes (45): TM6SF2, APOE, TMC4, SLC22A1, CPS1, ZNF529, VTN, CRP, SLC39A4, ABCA6, SERPINA1, LIPC, CCDC88B, HBB, APOC4, GCKR, EXOC3L4, HNF1A, S1PR2, SKIC2, CETP, GGT1, SLC39A8, FUT2, MLXIPL, TRIM5, LDLR, LPL, ABCA1, HNF4A, TNK1, CD300LG, ANGPTL4, LIPG, APOB, ZNF800, GPT, GPLD1, COBLL1, SYNJ2, ALPL, PCSK9, MTARC1, ANGPTL8, PNPLA3

Column: 41467_2020_20086_MOESM4_ESM.xlsx-Data_S13-Unnamed_1
Caption: Supplementary Data
Genes (33): LIPC, SLC2A11, CRP, GRSF1, SPECC1L, ALPL, ABCG5, PPP1R13L, ZNF404, GPR146, ENO3, CEACAM20, GPLD1, CETP, MYPOP, HDGFL1, LIPG, APOB, PHLDB3, CKAP5, PCSK9, ABCA1, GPT, LDLR, LMTK3, DDX31, MARK4, HSPG2, RNF111, PAXBP1, LRRC70, NR1H3, ZNF222

Column: 41467_2020_Article_20086.nxml--Gene_variant
Genes (7): SLC22A1, GPLD1, APOB, LPL, ZNF529, HBB, LIPC
